Paper: PMC6532207 (part 2 of 2)
Source: Rummagene, which extracts columns of genes from supplementary tables. Genes are given as human symbols even where the study used another organism, and not in the table's order.

Column: 12864_2019_5797_MOESM1_ESM.xlsx-Table_S7-Unnamed_4
Genes (1261): A2M, A4GALT, A4GNT, ABCB10, ABCC1, ABCC11, ABCC3, ABCC8, ABCD1, ABCG1, ABHD1, ABHD16A, ABHD17C, ABHD6, ABLIM1, ACACA, ACADVL, ACMSD, ACO2, ACOT4, ACOT8, ACOX1, ACSS1, ACSS2, ACSS3, ACTL6B, ACTN1, ACVR1C, ACYP1, ADAM12, ADAMTS1, ADAMTS18, ADGRB3, ADGRG2, ADIPOQ, ADIPOR2, ADRA1B, AFF1, AFMID, AGFG2, AGPAT4, AGTPBP1, AGXT, AIFM1, AIFM3, AIP, AK3, AKAP9, AKTIP, ALDH1A3, ALKBH4, ALOX12, ALPL, ALS2, ALS2CL, AMACR, AMFR, AMMECR1L, ANGPT2, ANGPTL7, ANKRD22, ANKRD26, ANKRD33B, ANKRD37, ANO1, ANO2, ANO3, ANXA10, ANXA9, AOC1, AP1M1, APBA1, APH1B, APMAP, APOA1, APOOL, AQP1, AQP4, ARF4, ARHGAP10, ARHGAP26, ARHGAP42, ARHGAP44, ARHGDIB, ARHGEF37, ARHGEF5, ARL15, ARL4D, ARMC12, ARMC7, ARRDC1, ARSA, ASAH1, ASF1A, ASIC3, ATL1, ATOSB, ATP13A4, ATP13A5, ATP1A1, ATP1B1, ATP1B2, ATP6V0A4, ATP6V0B, ATP6V0D2, ATP6V1G3, ATP8B1, ATP9A, AXIN2, B3GALNT2, B3GALT2, B3GLCT, B4GALNT2, B9D2, BAG3, BAIAP2L1, BAIAP2L2, BARD1, BATF, BCAR1, BCAS3, BCAT1, BCL2L1, BCO1, BCR, BEGAIN, BEND7, BFAR, BICDL1, BICDL2, BICRA, BIN3, BLNK, BMP7, BPIFB1, BRINP1, BRMS1L, BSPRY, BTBD16, BTD, BTF3, BUB3, C10orf90, C11orf52, C1orf210, C2orf72, C2orf80, C5, C5AR2, C7orf25, C8orf34, CA3, CACNG4, CACYBP, CADM1, CADPS2, CALB1, CAMK2A, CAMK2B, CAMK2N1, CAMKMT, CAPN13, CAPN6, CAPN8, CBLN3, CCBE1, CCDC102B, CCDC124, CCDC152, CCDC80, CCDC83, CCDC9B, CCL1, CCL2, CCL21, CCL25, CCN5, CCNO, CCNT1, CDC14A, CDC25B, CDC42EP3, CDC50B, CDC7, CDCP1, CDK7, CDKN2C, CEACAM1, CEMIP, CENPC, CENPH, CEP170B, CERS6, CFAP92, CFI, CHCHD10, CHDH, CHEK2, CHMP4B, CHMP7, CHN2, CHP1, CHPT1, CHRNA2, CHST2, CIB1, CITED2, CKS1B, CLCN3, CLCN4, CLDN10, CLDN16, CLDN3, CLDN4, CLDN7, CLDN8, CLEC11A, CLIC1, CLIC5, CLIP4, CLMP, CLTA, CMSS1, CMTM8, CNDP2, CNNM4, CNOT1, CNTFR, COL14A1, COL4A3, COL4A4, COLQ, COMMD1, COPS4, COQ8B, CPA6, CPED1, CPN1, CPNE5, CR2, CRCP, CRHR1, CRNN, CROT, CRY1, CRY2, CRYZ, CSPG5, CTH, CTLA4, CTNND1, CYB5A, CYB5B, CYBRD1, CYFIP1, CYLC1, CYP1B1, CYP26A1, CYP27A1, CYP39A1, CYP4F22, CYP51A1, CYSTM1, D2HGDH, DACT2, DAO, DAPK1, DAPK2, DCAF5, DCBLD2, DCPH1, DCST2, DCTN4, DDHD2, DDX4, DDX6, DEF8, DEK, DELE1, DGAT2, DHCR7, DHRS3, DIP2C, DIPK1C, DIPK2B, DKK1, DLX2, DLX3, DLX4, DMRT2, DNA2, DNAJB5, DNAJB8, DNAJC22, DNMBP, DOK6, DPP10, DPYS, DRAP1, DSCAM, DSG3, DST, DYDC1, DYM, EAF1, EBF4, EBNA1BP2, ECI2, ECM2, ECPAS, EDEM1, EDNRA, EEF1A2, EEF1B2, EEF1G, EEF2, EEFSEC, EFNB2, EIF1B, EIF2B2, EIF3G, EIF3K, EIF4H, EIF5A2, ELF4, ELOVL6, ELP3, EML2, ENOPH1, ENPP1, ENPP3, ENPP4, ENPP5, ENPP6, ENTREP2, EPB41L2, EPHA1, EPHA7, EPHB2, EPHB6, EPHX2, EQTN, ERC2, ERCC1, ERFE, ERG28, ERGIC1, ERLIN1, ERRFI1, ESR2, ETV2, EYA3, EZH2, EZR, F10, F11R, F2RL1, F3, F7, FABP5, FADS6, FAM110B, FAM162B, FAM167A, FAM168B, FAM20A, FAM217A, FAM221A, FAM3A, FAM76A, FANCC, FAS, FAT2, FBL, FBLN1, FBXL2, FCRL6, FDFT1, FERMT1, FEZ2, FGF12, FGF7, FGFR1, FGFR1OP2, FGFR2, FHIP1A, FIBIN, FIGNL2, FKBP15, FKBP5, FLRT2, FLT1, FLVCR1, FLVCR2, FMO2, FMO4, FN1, FNDC7, FNIP2, FOSL2, FOXP4, FRMPD4, FST, FTO, FUCA1, FURIN, FXYD6, FYB2, FYCO1, FZD2, FZD5, G6PD, GAD1, GADD45G, GADD45GIP1, GALC, GALK1, GALNT16, GALNT7, GAR1, GARIN5A, GARRE1, GCLC, GDF11, GDPD5, GDPGP1, GFRA1, GFRA2, GGNBP2, GHITM, GHRH, GIPC2, GJB3, GJB5, GLDN, GLMN, GLS2, GLUD1, GM2A, GNA14, GNAI1, GNG10, GNG13, GNG2, GOLGA5, GPA33, GPC3, GPC4, GPD1L, GPNMB, GPR160, GPRC5B, GPRIN2, GPT2, GRHL2, GRK3, GSDMC, GSG1L, GSS, GUCY1A2, GYS1, H2AJ, H2AZ1, H4C5, HABP2, HACD2, HAS2, HBQ1, HDAC9, HDHD3, HEATR5B, HECW1, HELZ, HERC2, HERC3, HES1, HEXIM2, HFE, HIBCH, HIF1A, HIF3A, HINT2, HKDC1, HMGCR, HMGCS1, HMGXB4, HNRNPR, HOOK1, HOXD10, HOXD11, HPF1, HPGD, HRH1, HS3ST3A1, HSD17B2, HSD17B4, HTR4, HTR7, ICA1L, ICAM3, ICOS, IDH1, IDH2, IDI1, IDS, IGFBP1, IGFBP2, IGFBPL1, IGSF11, IGSF5, IKBKE, IKBKG, IL13RA2, IL17A, IL17RA, IL17RC, IL21, IL31RA, IL6, IL6R, ILDR1, INHA, INPP1, INSIG1, INSYN1, INSYN2A, INTS10, INTS7, IP6K3, IRF6, IST1, ITGA10, ITGB4, ITGB6, ITM2C, ITPRIPL1, JAGN1, JAZF1, JDP2, JPH1, JSRP1, KARS1, KAT14, KCNA7, KCNE3, KCNH6, KCNH8, KCNIP4, KCNN2, KCNN3, KCNV1, KCTD14, KDF1, KDSR, KERA, KIAA0513, KIAA0753, KIAA1549, KIF12, KIF13B, KIF26A, KIRREL2, KLF9, KLHDC4, KLHDC7A, KLK1, KLK11, KLK12, KLK4, KLK7, KLRG2, KNSTRN, KRT16, KSR2, L3MBTL3, LAD1, LAMA1, LAMA2, LAMA4, LAMC3, LARP4B, LBH, LCMT2, LDLR, LDLRAD1, LHPP, LHX2, LIF, LIN7A, LMAN2L, LONP2, LPAR3, LPIN1, LPIN3, LRAT, LRBA, LRP2, LRR1, LRRC18, LRRC4, LRRC66, LRRC8E, LRRN1, LRRTM3, LSM3, LSS, LTBP1, LTBP4, LY6E, LY6G6C, LYRM7, MAB21L1, MALSU1, MAN1A1, MAN2A2, MANBAL, MAP10, MAP4K2, MAPDA, MAPK13, MAPK8IP2, MAPKAPK5, MARCKS, MARVELD2, MAT1A, MATK, MBOAT1, MC4R, MCOLN2, MCOLN3, MCPH1, MCRIP2, MDK, MED19, MEOX1, MEOX2, MEP1B, MESD, MET, METTL17, METTL27, METTL9, MFN2, MGAT3, MGST1, MIB2, MIEF1, MKRN2OS, MLH3, MMP9, MMRN1, MOGAT1, MPDZ, MPST, MPZL3, MREG, MROH1, MRPL11, MRPL19, MRPL32, MRPS26, MS4A8, MSC, MSMO1, MSX2, MT-CYB, MT-ND3, MTHFD1L, MTHFR, MTMR10, MTMR11, MTRF1L, MTRFR, MTRR, MTUS1, MVD, MYL3, MYO1B, MYO3A, MYOT, MYRF, MYRFL, N4BP3, NAB2, NACAD, NADK, NCDN, NCOA6, NDUFB10, NEBL, NECTIN1, NECTIN3, NEDD1, NELFE, NELL2, NEU1, NFE2L2, NHS, NHSL1, NHSL3, NIBAN2, NID1, NKRF, NMB, NOC2L, NOC3L, NOLC1, NOP14, NOP53, NOS1, NOVA1, NOX5, NPAT, NPC1, NPC1L1, NPHS1, NR0B1, NRCAM, NRG2, NRP2, NSDHL, NT5C3B, NTNG2, NUDT16L1, NUMB, NUP133, NUP210, NXPE3, NXT2, OCIAD2, OCLN, OGDH, OR9Q2, ORAI2, OSBP2, OSGIN1, OSR1, OTOGL, OVOL1, OVOL2, OXA1L, OXSM, OXT, OXTR, P2RX3, P4HA1, P4HA3, PAMR1, PANX2, PAQR3, PARD6G, PARN, PARS2, PATJ, PATL1, PAX2, PCDH9, PCED1B, PCLO, PCSK6, PDCD5, PDE1A, PDE1C, PDE2A, PDE3B, PDE7A, PDE8A, PDGFRA, PDLIM4, PDSS2, PDZK1, PDZK1IP1, PEBP4, PECR, PENK, PER1, PFKFB3, PGAP6, PGF, PGGHG, PHF8, PHGDH, PHLDA2, PHOSPHO2, PI16, PIK3CB, PIK3R3, PIM1, PIP4K2C, PIP4P1, PITPNB, PIWIL1, PKD1L3, PKDCC, PKP1, PKP3, PLA2G10, PLA2G4A, PLAT, PLCD4, PLEKHA1, PLEKHB2, PLEKHG1, PLEKHM1, PLIN2, PLIN4, PLLP, PLPP2, PLPP3, PMVK, PNCK, PNMT, PNPLA1, PODXL, POLA1, POLD1, POLD2, POLR1E, POLR1H, PPM1D, PPM1H, PPM1J, PPP1R18, PPP1R1B, PPP2R2A, PPTC7, PRDM2, PREB, PRG4, PRIM2, PRKCZ, PRKD1, PRKRA, PRMT2IP, PRND, PROC, PROM2, PRPSAP1, PRR15, PRR5L, PRRG1, PRRG3, PRX, PRXL2A, PSEN1, PSIP1, PSMG4, PSPH, PSRC1, PTGDR, PTGES, PTGFR, PTGS2, PTH2R, PTP4A2, PTPN2, PTPN20, PTPN3, PTPRK, PTX3, PUF60, PUSL1, PWP1, PXMP4, PYGL, PYURF, QRICH2, R3HCC1, RAB3B, RAB40C, RABEP1, RABGEF1, RACK1, RALGPS1, RAMP2, RANBP9, RAP2B, RAPGEF2, RAPH1, RAPSN, RARA, RARRES2, RASA3, RASEF, RASGEF1B, RASGRF1, RASL10B, RASSF2, RBFOX3, RBKS, RBM15B, RBM47, RBP4, RBPMS, RCAN2, RDH10, REEP2, REEP5, RELB, REPS1, RFFL, RGMA, RGS11, RGS16, RGS7, RHBDL2, RHCG, RHEB, RHOBTB3, RIMKLA, RIMKLB, RIMS1, RMDN3, RMND5B, RNASE10, RNASE11, RNASE9, RNASEH2C, RND2, RNF149, RNF157, RNF6, RNPS1, ROR1, ROR2, RORB, RPL11, RPL13, RPL14, RPL18, RPL18A, RPL19, RPL23, RPL24, RPL29, RPL32, RPL34, RPL35A, RPL37, RPL37A, RPLP1, RPLP2, RPS11, RPS15, RPS20, RPS21, RPS27A, RPS28, RPS3, RPS5, RPS6, RPS7, RPS8, RPS9, RPUSD3, RRAS2, RRS1, RSL1D1, RSU1, RTF2, RTL6, RTN1, RTN4RL1, RTN4RL2, RTP3, RUBCNL, RUNDC1, RUNX1T1, RYR3, S100A2, S100G, S1PR1, SACK1G, SACK1H, SAMD11, SARM1, SCARA5, SCN5A, SCRN1, SCUBE3, SDC3, SDK1, SDR16C5, SEC11C, SEC22C, SELE, SEMA3C, SEMA4B, SEMA4D, SEMA5A, SEMA6A, SERBP1, SERGEF, SERINC5, SERPINA11, SERPINB13, SERPINB5, SERTAD4, SETD6, SFRP2, SFTA2, SGCA, SGCD, SGK1, SGK2, SGMS1, SGSM3, SH2D3A, SH3RF2, SHANK1, SHANK2, SHF, SHOC1, SHTN1, SIK3, SIPA1L2, SIRT7, SIX2, SLC12A1, SLC12A7, SLC13A5, SLC16A11, SLC16A13, SLC16A8, SLC18A2, SLC1A1, SLC1A5, SLC23A1, SLC25A12, SLC25A27, SLC25A42, SLC25A43, SLC27A2, SLC27A6, SLC29A2, SLC30A10, SLC30A2, SLC31A2, SLC35D2, SLC35E1, SLC35F3, SLC38A7, SLC38A9, SLC39A14, SLC39A2, SLC44A3, SLC44A4, SLC4A7, SLC5A1, SLC5A7, SLC7A4, SLC8B1, SLC9A8, SLCO4C1, SMARCAD1, SMARCD2, SMIM1, SMIM3, SMPDL3A, SMPDL3B, SMPX, SNAPC5, SNCAIP, SNPH, SNX31, SOWAHA, SOWAHB, SOX17, SP3, SPATS2L, SPDYC, SPIC, SPINT2, SPP1, SPP2, SPRY2, SQLE, SRC, SRSF10, SRSF7, SSC4D, SSRP1, SST, SSX2IP, ST14, ST3GAL6, ST6GALNAC2, ST8SIA4, ST8SIA5, STAC2, STC2, STK31, STOML2, STX19, STX3, STYK1, SUCO, SULF1, SUSD2, SUSD5, SV2B, SYBU, SYNGR1, SYNJ2, SYNRG, SYT12, TAB1, TACR3, TBC1D1, TBX18, TCF12, TECPR2, TERT, TES, TFPT, TGFA, TGFBI, TGIF2, TGM2, THBS2, THNSL2, THOP1, TIMP2, TIPARP, TIPE3, TJP3, TK1, TLCD1, TLNRD1, TM6SF2, TM7SF2, TMBIM1, TMEM100, TMEM102, TMEM106C, TMEM108, TMEM114, TMEM125, TMEM132C, TMEM139, TMEM144, TMEM169, TMEM171, TMEM192, TMEM200C, TMEM210, TMEM213, TMEM248, TMEM35A, TMEM64, TMEM79, TMEM86A, TMEM87A, TMEM92, TMEM97, TMEM98, TNC, TNFRSF8, TNFRSF9, TNIK, TNK1, TNMD, TOM1, TOX, TPCN1, TPRKB, TRAPPC4, TRHDE, TRIM2, TRIM32, TRIM56, TRIO, TRIOBP, TRIP13, TRMT1, TRMT61A, TRMT9B, TRPV3, TRPV6, TSC22D3, TSG101, TSHB, TSPAN14, TSPAN2, TSPEAR, TST, TSTD1, TTC36, TTC39A, TTLL5, TTYH2, TUBA1A, TUBA4A, TUBB4A, TUBB4B, TUBB6, TUSC3, TXNL4B, U2AF1, UBAC2, UBALD2, UBASH3B, UBE2D3, UBE2I, UBE2Z, UBL4B, UBR5, UBTD2, UGT1A1, UGT2A3, UNC13B, UNC45B, UNC50, UNC5C, USP32, USP43, USP53, USP6NL, UXS1, VANGL1, VCAN, VEPH1, VIL1, VIPR2, VPS39, VRK1, VSIG1, VSTM5, WDR19, WDR4, WFIKKN1, WIPF3, WIPI1, WNT11, WNT16, WNT4, WWOX, YIPF4, ZBED2, ZBTB16, ZBTB40, ZBTB7B, ZC2HC1C, ZC3HAV1, ZDHHC3, ZDHHC5, ZFP69, ZFYVE9, ZMAT4, ZMIZ1, ZNF217, ZNF335, ZNF385C, ZNF462, ZNF503, ZNF513, ZNF514, ZNF697, ZNF750, ZNRD2, ZNRF2

Column: 12864_2019_5797_MOESM1_ESM.xlsx-Table_S8-Unnamed_4
Genes (122): ADORA1, ADRA1D, AK5, ANTXR1, AP3M2, ARHGDIB, ART3, ASAH1, ATG4D, ATPAF2, BCAR3, BFAR, BLNK, BPNT1, C8orf34, CACNA2D4, CAMSAP1, CCDC126, CCDC38, CD46, CDH16, CHRNA1, CORT, CTXN2, DCBLD2, DHRS11, DLG5, DPP10, DSG4, ELOVL7, ENPP3, EPCAM, ERBB3, FAM217A, FANCC, FOXA1, FOXA3, FOXN1, FOXS1, FUT2, GATA1, GRAMD1C, HMOX2, HNF1A, HNF1B, IGSF5, IL17RA, IL20RA, KLHL14, KRT5, LAMP5, LGR4, LIMD1, LPL, LRRN1, LYPD2, MAP3K15, MAPK4, MCOLN2, MCUB, MEP1B, MGAT4C, MREG, MSANTD3, MT-CYB, MT-ND3, MYH10, NECTIN2, NETO1, NIBAN2, NKRF, NPL, NSMCE3, OVCA2, PAQR5, PARD6B, PARN, PDE5A, PDLIM1, PFKFB3, PHKA2, PI16, PLA2G10, PLCH1, PPRC1, PRKRA, RASGEF1B, RFLNA, RNF157, SDC4, SEC14L4, SETD7, SFN, SGCD, SGK1, SGMS1, SGPP2, SHQ1, SLC1A1, SLC22A2, SLC22A4, SLC36A2, SLC7A2, SNX31, SOWAHB, SPIN4, ST6GAL2, STK17A, TGM1, TLN2, TMCO4, TMEM144, TMEM192, TRAF3IP2, TSPAN15, TUBB3, TXLNA, UBALD2, USP35, VIPR1, VMO1, ZC2HC1B

Column: 12864_2019_5797_MOESM1_ESM.xlsx-Table_S9-Unnamed_4
Genes (66): ABCB5, ACTRT3, ACVRL1, AGER, AIF1L, AMDHD1, ANKS4B, APOA1, AREG, ARHGAP42, ATP1A3, ATP8A1, BCO1, BIN3, BPNT1, CAMK1G, CDH5, CIDEB, CNTNAP4, COL11A1, COQ6, CSF3, CTLA4, DCDC2, DENND2D, DMRT2, DUOX2, DUSP29, EFNB1, EGFL8, EMX2, FAM162B, FCAMR, GDAP1L1, HPS4, IL17A, IL6, INHA, INTS6, ITGA10, KCNV1, LEF1, LMTK1, LRRC4, MSANTD3, NR2F1, NRIP2, NT5DC3, NTM, PIP5K1B, PRDX6, PSPN, RAB3IP, RANBP6, RCAN2, SERPINB13, SIX2, SLC38A11, SYNE1, SYNE4, TMEM117, TP53I13, TPD52, TPK1, TSPEAR, WSCD2

Column: 12864_2019_5797_MOESM1_ESM.xlsx-Table_S10-Unnamed_4
Genes (45): ABCA13, ALDH1A3, CCL20, CHI3L1, CHI3L2, CLEC10A, COL25A1, COQ6, CSF3, CTLA4, CXCL13, DUOX2, EYA2, FCAMR, FCRLA, GDF15, IL12B, IL17A, IL18BP, IL22, IL36A, ITGA10, KCNB1, LAMB1, LCN2, LMTK1, LPO, LYN, MAB21L3, MUC1, PAGE4, PC, PFKFB3, PGLYRP3, RAB20, SDC4, SLC22A4, ST6GAL2, SVOPL, TNIP3, TRIQK, TRPC7, ZNF496, ZNF711, ZSCAN10

Column: 12864_2019_5797_MOESM1_ESM.xlsx-Table_S11-Unnamed_4
Genes (150): ACE2, ACVRL1, ADAMTS10, ADCY10, ADCY3, ADRA2B, AFAP1, AGER, AIF1L, ANKRD10, APOA1, ARMCX1, ATG9A, ATP10A, ATP8A1, BCO1, BIN3, BRMS1L, C1orf146, C3orf62, CAB39L, CACNB1, CAMK2A, CDH19, CDH5, CENPT, CHL1, CHRD, CHST2, CIDEB, CLEC3B, CLSTN3, CNMD, CNTLN, COLEC12, COXFA4L2, DAAM2, DCDC2, DDIAS, DDX10, DDX4, DKK1, DNAJC18, EBF4, EFNB1, EGFL8, ELN, EMCN, EMX2, FAM162B, FAT1, FAT2, FOCAD, GABRG2, GALNT16, GALNT18, GFPT2, GJA4, GNB3, GPR4, GSTA4, HES6, HSPA12B, INSYN1, ITGA10, ITM2C, JAG1, JAM2, JDP2, KCNK17, KCNN4, KCNV1, KCTD19, KLK1, KNDC1, KRT5, L3HYPDH, LAMA2, LAMB2, LCMT2, LDLRAD4, LRP1, LRRC4, MAN1C1, MAPK4, MCMBP, MEIOB, MEIS3, MREG, MS4A5, MSANTD1, NDUFA12, NHERF2, NR1H3, NRIP2, NRXN2, NSA2, NT5DC3, NTAN1, NTM, OSBPL6, OTOR, OTOS, PCED1A, PDGFRA, PHLDB1, PKD2, PLA1A, PLEKHD1, PNMT, PON3, PRSS53, PURG, RAB3IP, RAMP2, RANBP6, RGS14, RHOJ, RIPOR3, ROM1, RSAD1, S1PR1, S1PR3, SERPINB13, SGCE, SH3BP5, SLC45A2, SLC5A7, SMARCA2, SMARCAL1, SMARCD2, SMCO1, SORBS3, SP6, SPATA20, STAC2, SYK, TGFBR2, TMC5, TMEM117, TMEM169, TMEM89, TMSB4Y, TPD52, TRIOBP, TSPEAR, UACA, UBASH3B, UPP1, YTHDC2

Column: 12864_2019_5797_MOESM1_ESM.xlsx-Table_S12-Unnamed_4
Genes (66): ABCB5, ACVRL1, ADGRB3, AGER, ANKRD2, ARHGAP42, ATP10A, ATP6V1A, B3GNT5, BCO1, CACNB1, COL11A1, COQ6, COX14, CRNN, DDX4, DHRS11, DMRT2, DQX1, EGFL8, ELOVL7, GLTPD2, GRK3, HES7, HPS4, IL36R, INPPL1, ITGA10, KCNH8, KDM1B, KRT4, LEF1, MAB21L1, MAB21L2, MYRFL, NAPA, NRIP2, PAX9, PGGHG, PHPT1, PLEKHH3, PLEKHS1, PON3, POU6F1, PPIF, PRG4, PRR22, RCAN2, RDH5, RRP1B, SERPINB13, SGCD, SLC60A2, SMARCAL1, SOX15, SPTBN5, SRI, SRSF4, STAC2, TBKBP1, THAP12, TMEM18, TNFRSF25, TOP3A, TSPEAR, USP44

Column: 12864_2019_5797_MOESM1_ESM.xlsx-Table_S13-Unnamed_4
Genes (128): ACVRL1, ADGRG2, AIF1L, AP3M2, ATP10A, ATP1B3, B4GALT3, BCO1, BCO2, C5AR2, C8orf34, CAB39L, CALM2, CAMK2A, CCL16, CDH5, CFAP92, CLDN15, CLEC10A, CNKSR3, COG5, COX14, CSF3, DAB1, DCBLD2, DHX34, DKK1, ELOVL7, EPHA5, ESAM, FAR2, FAT1, FOXS1, GBGT1, GFRA4, GJA4, GNMT, GPR21, GPR4, GRIA4, GSN, HSD17B13, IL18BP, IL1R2, ITM2C, JAM2, KCNH8, KDM1B, KIAA0513, KLHL7, KRT5, LAMB2, LEF1, LRRC18, LYL1, MAD2L1BP, MAPK4, MCHR1, MCUB, MDK, MID1IP1, MOSPD1, MOXD1, MRPL34, MRPL51, MTF2, MYL12B, NAPA, NDFIP2, NDUFA13, NDUFB3, NDUFB7, NHERF2, NIBAN2, NPPC, NRIP2, OSTM1, PARN, PAX9, PCDHB7, PFKFB3, PLS1, PPP2R5E, PTGR1, QDPR, RAB3D, RANBP3L, RASD1, RASIP1, RBM11, RBM20, ROR2, ROS1, SCNN1D, SDC4, SELENBP1, SFTA2, SGK1, SGMS1, SIDT1, SLC17A7, SLC22A4, SLC28A1, SLC30A2, SMAD5, SMARCAL1, SOX18, SPIN4, SPTBN2, STAC2, TBKBP1, TCAIM, TEX11, TIAM1, TLN2, TMEM141, TMEM18, TMEM236, TMTC2, TNIK, TOR1A, TSPEAR, TUBB2B, TXNDC9, UQCRB, XXYLT1, ZNF366, ZNF713

Column: 12864_2019_5797_MOESM1_ESM.xlsx-Table_S14-Unnamed_4
Genes (9): CFAP92, EPHA5, GNRHR, IL17A, SPIN4, STRA8, TNIK, WDR64, ZNF711

Column: 12864_2019_5797_MOESM1_ESM.xlsx-Table_S15-Unnamed_2
Genes (13): APOM, CCDC185, COLEC12, GSTA4, HOXA7, JDP2, KRT5, NICOL1, OTOS, SLC45A2, TNIP3, TRAPPC13, ZNF891
